Paper: PMC9701506
Gene lists read by software from the paper's tables and supplementary files (Rummagene). Names were converted to human gene symbols, whatever the organism studied; row order is not kept.

Column: pgpm-15-967.nxml--Gene
Caption: persons exposed to at least one associated PGx drug during the whole five-year period (**Table 4**)  Genes Associated with PGx Drugs2016Number of persons [N, %]CYP2C9CYP2C19CYP2D6SLCO1B1HLA-BMT-RNR1VKORC1CYP3A4CYP3A5CACNA1SRYR1DPYDHLA-ATPMTNUDT15RARGSLC8A3UGT1A6CYP2B6IFNL3UGT1A1CFTRG6PDCYP4F2
Genes (23): HLA-A HLA-B NUDT15 TPMT CYP3A4 IFNL3 CACNA1S DPYD G6PD CYP3A5 CYP2C9 CYP4F2 RYR1 UGT1A6 RARG VKORC1 CFTR SLCO1B1 CYP2C19 CYP2D6 CYP2B6 SLC8A3 UGT1A1
